Paper: PMC9518956
Source: Rummagene, which extracts columns of genes from supplementary tables. Genes are given as human symbols even where the study used another organism, and not in the table's order.

Column: Table_1.docx-0-Gene_lists_for_450-gene
Caption: We performed a panel-based NGS, consisting of 450 cancer-associated genes ( **Supplementary Table 1**)  Click here for additional data file
Genes (50): BRIP1 ATR APEX1 BAP1 ADGRA2 BTG1 BCOR BCL2L1 AXL ADAM29 AR ARAF ALK BCL2L2 AKT2 AKT3 ARFRP1 BCL6 BCORL1 AXIN1 ATRX ACVR2A BLM BCR ATM AXIN2 BIRC5 APC BRAF BRCA2 ACVR1B BRCA1 BMX AKT1 ATF1 BARD1 BCL2L11 ARID1A BRD4 ARID2 BLK ASXL1 ABL1 AURKB BMPR1A BCL2 AURKA ARID1B AMER1 ABL2

Column: Table_1.docx-0-Gene_lists_for_450-gene_1
Caption: We performed a panel-based NGS, consisting of 450 cancer-associated genes ( **Supplementary Table 1**)  Click here for additional data file
Genes (50): CSF1R CREBBP CSF1 CYLD COL1A1 CREB3L1 CDK6 CD274 CAMTA1 CIC CTNNA1 CD79B CYP17A1 CUL3 CCND2 CSNK1A1 CHEK1 BTK CCND1 CRKL CBFB CD79A CDK12 CCND3 CEBPA CTNNB1 CDK8 CDC73 CDK4 CDKN2B CFTR CTCF CCNE1 CREB3L2 CARD11 CHEK2 CDKN2C CRBN CXCR4 CRLF2 DAXX CHD4 CDKN1B CBL CDH1 CYP2D6 CHD2 CDKN1A CDKN2A CSK

Column: Table_1.docx-0-Gene_lists_for_450-gene_2
Caption: We performed a panel-based NGS, consisting of 450 cancer-associated genes ( **Supplementary Table 1**)  Click here for additional data file
Genes (50): FANCL DPYD FAT1 ERRFI1 FAM135B FANCA FAT4 FBXW7 EPHA3 FGF14 DDR2 EP300 FANCD2 EWSR1 ERG ETV4 EPHA5 ERCC1 FANCG DDR1 FGF10 FANCE ESR1 ERBB4 ERBB2 EPHB1 EPCAM FANCM ETV5 FANCF FAT3 EPHA7 ETV1 FANCC FAS FEN1 TENT5C EPHA2 FGF19 DOT1L FGF12 EGFR EZH2 EMSY DICER1 ETV6 FEV DNMT3A ERBB3 EGF

Column: Table_1.docx-0-Gene_lists_for_450-gene_3
Caption: We performed a panel-based NGS, consisting of 450 cancer-associated genes ( **Supplementary Table 1**)  Click here for additional data file
Genes (50): FGFR1 GATA1 FRS2 FUBP1 GLI3 GNAS FOXL2 GNA11 FGFR4 FOXO1 FGFR2 FLT4 FOS HTATIP2 GLI2 GATA4 HNF1A GNAQ FYN FH H3-3A GRIN2A GSK3B FGF3 GABRA6 HSD3B1 HSP90AA1 HGF GID4 FLT1 FUS HCK FLT3 FGF6 GATA2 FLI1 GATA3 HRAS FGF23 GRM3 FGF4 FLCN GNA13 HDAC9 FGFR3 GLI1 FOXP1 FGF7 FGR GATA6

Column: Table_1.docx-0-Gene_lists_for_450-gene_4
Caption: We performed a panel-based NGS, consisting of 450 cancer-associated genes ( **Supplementary Table 1**)  Click here for additional data file
Genes (50): KEL KDM5A KLHL6 IKBKE IKZF1 KMT2C LRP2 MAGI2 MAP4K5 JAK3 INHBA MAP3K13 MDM4 IDH1 KDM6A KMT2A JAK2 MAP3K1 KRAS MAP2K4 IDH2 IGF2 MACC1 MAP2K2 LMO1 LRP1 IRS2 KDM5C KEAP1 JUN IRF4 KDM5B KMT2D LZTR1 KAT6A LCK ITK MDM2 LIMK1 KDR IRF2 IL7R MCL1 LYN KIT LRP1B INPP4B JAK1 MAP2K1 IGF1R

Column: Table_1.docx-0-Gene_lists_for_450-gene_5
Caption: We performed a panel-based NGS, consisting of 450 cancer-associated genes ( **Supplementary Table 1**)  Click here for additional data file
Genes (50): NF1 MSH2 NTRK2 MYB MST1R NEK11 PARP1 NCOA2 MEN1 NUP93 NFE2L2 NFIB MYC NBN MUTYH MYCN PALB2 MYD88 NOTCH3 MET MLH1 NR4A3 NOTCH1 NF2 NCOR1 PRKN PARP2 NRG1 MSH6 NPM1 NTRK3 NFKBIA MITF MED12 MRE11 NSD1 MPL MEF2B MTOR NKX2-1 MERTK MYCL NOTCH4 PAK3 MGMT NOTCH2 NTRK1 MS4A1 NRAS NRG3

Column: Table_1.docx-0-Gene_lists_for_450-gene_6
Caption: We performed a panel-based NGS, consisting of 450 cancer-associated genes ( **Supplementary Table 1**)  Click here for additional data file
Genes (49): PIK3CG PRKCI PDK1 PRKACA PPP2R1A PMS2 PRKAR1A PRKDC PDGFB PDGFRB PTCH1 PBRM1 PIK3CD PDCD1 RAD50 RAD51 PRDM1 RAD51D PLA2G1B PIK3CA PRSS8 RAD51C PTEN PLCG2 PARP3 PREX2 POLE POLB PTPN11 RAC1 PTK2 POLD1 PARP4 PRSS1 RAD54L PTK6 QKI PDGFRA RAF1 PIK3R2 PIK3C2B RAD54B PIK3R1 RAD51B PIK3CB PAX5 PKD2 PDCD1LG2 RAD52

Column: Table_1.docx-0-Gene_lists_for_450-gene_7
Caption: We performed a panel-based NGS, consisting of 450 cancer-associated genes ( **Supplementary Table 1**)  Click here for additional data file
Genes (50): RUNX1T1 ROS1 SMAD3 RARA RNF43 SNCAIP SDHD SMARCA4 RPTOR SPOP RICTOR STAG2 SRC REL SDHB RB1 SMO SMAD4 SOCS1 SIK1 STAT3 ROCK1 SS18 SPEN RANBP2 SMARCB1 RXRA RBM10 SDHC SPTA1 SOX9 RHBDF2 SOX10 ROCK2 SF3B1 RELA SDHA SMAD2 SRMS SSX1 SLIT2 SOX2 SETD2 RET SMARCD1 RHOA RECQL RELB RUNX1 SPINK1

Column: Table_1.docx-0-Gene_lists_for_450-gene_8
Caption: We performed a panel-based NGS, consisting of 450 cancer-associated genes ( **Supplementary Table 1**)  Click here for additional data file
Genes (50): TOP2A STK24 ZNF703 XIAP TNK2 WEE1 TIE1 U2AF1 TNFSF13B TPMT TSHR XPO1 TNFRSF14 STK11 WT1 YES1 TSC1 TSC2 SYK TGFBR2 ZNF750 UGT1A1 TMPRSS2 STAT4 TET2 SUFU ZBTB2 TIPARP TET1 ZNF217 TNFSF11 NSD2 VHL TFE3 TP53 CCN6 TERT TOP1 TEK XRCC3 VEGFA TGFBR1 WEE2 TNFAIP3 XRCC2 TET3 TBX3 TAF1 TYK2 TCF7L2
